Gene lists read by software from the paper's tables and supplementary files (Rummagene). Names were converted to human gene symbols, whatever the organism studied; row order is not kept.

Genes (5): CYP4A22, NDUFS2, NDUFS4, NOS1, SOD2
Column: v1.xml-Table_3-Region1

Paper: PMC3735344
